Paper: PMC9275264
Gene lists read by software from the paper's tables and supplementary files (Rummagene). Names were converted to human gene symbols, whatever the organism studied; row order is not kept.

Column: 12864_2022_8729_MOESM2_ESM.docx-0-Gene_name
Caption: Island horses was an incidence of 67.45 when the binning procedure was used and 63.**2**  Additional file 2. ROH island genes in Sable Island horses. List of genes which are present in ROH islands of Sable Island feral horses. All entries were found when all available SNPs were used in the analysis while bolded entries were also found when the binning procedure was used. The Domestic Breed column indicates which of the domestic horse populations studied here have the same gene present in ROH islands, with the percentage of individuals within those breeds which exhibited ROH islands in those areas indicated in parentheses
Genes (116): ABHD17B, ADAMTS3, ADGRF4, ALDH1A1, ANKRD17, ANXA1, APBA1, BRD8, BTC, CANT1, CARNMT1, CBX4, CBX8, CD274, CD2AP, CDC23, CDC25C, CDC37L1, CEMIP2, CENPC, CENPQ, CEP131, CFAP74, COX18, CSN2, CYTH1, DMRT2, DMRT3, DNAH17, DNAJC18, DOCK8, EIF4A3, EPHA5, ETF1, FAAP20, FAM13B, GC, GFRA3, GLYATL3, GNB1, GNRHR, GRSF1, HES5, HNRNPA0, HSPA9, IL33, JAK2, JCHAIN, KANK1, KCNV2, KDM4C, KLF9, KLHL3, LGALS3BP, LMTK1, LRRTM2, LURAP1L, MLANA, MMEL1, MORN1, MZB1, NME5, NMRK1, NPTX1, NRG2, OPN5, PANK4, PDCD1LG2, PEX10, PLPP6, PROB1, PRUNE2, PTAR1, RASSF6, RBFOX3, RCL1, RIC1, RORB, SGSH, SIL1, SLC1A1, SLC23A1, SLC38A10, SMARCA2, SMIM32, SOCS3, SPATA24, SPOCK1, STING1, SULT1B1, SULT1E1, TBC1D16, TEPSIN, TFAP2B, TFAP2D, TIMP2, TK1, TMC6, TMEM252, TMEM52, TMPRSS11A, TMPRSS11B, TMPRSS11D, TMPRSS11E, TMPRSS11F, TNFRSF14, TRPC7, TRPM3, TTC34, TYRP1, UBA6, UGT2A1, UHRF2, USP36, VLDLR, ZFAND5
